Paper: PMC12824286
Source: Rummagene, which extracts columns of genes from supplementary tables. Genes are given as human symbols even where the study used another organism, and not in the table's order.

Column: 41598_2025_Article_32399.nxml-Table_5-Function
Genes (8): ATP5PF, F10, F2, F3, F5, F7, F8, F9
